Source: Rummagene, which extracts columns of genes from supplementary tables. Genes are given as human symbols even where the study used another organism, and not in the table's order.

Genes (27): AKT1 AKT2 AR ARID2 ATM ATR BARD1 BLM BRAF BUB1B CDH1 CDK12 CTNNB1 ERCC3 ERCC6 FANCI MAP3K1 MSH2 MTOR NOTCH2 PIK3CA PRKDC PTEN SMARCA4 SMARCB1 SRC TP53
Column: jci-130-132031-s102.xlsx-Primary_private-Gene_Name
Caption: Supplemental Data Set 3

Genes (44): ALK APC AR ARID1A ARID2 ATM ATR ATRX BARD1 BLM CTNNB1 EGFR ERBB2 ERCC2 ERCC5 EZH2 FANCD2 FANCM FGFR2 JAK1 MAP4K3 MET MLH3 MTOR NF1 NF2 NOTCH1 NOTCH2 NTRK1 PGBD3 PIK3CA PIK3CG PIK3R1 PMS2 PRKDC PTEN RB1 RECQL4 SMARCA4 SPOP SRC TENT5C TNFAIP3 TP53
Column: jci-130-132031-s102.xlsx-mCRPC_private-Gene_Name
Caption: Supplemental Data Set 3

Genes (75): AKT1 ALK APC AR ARID1A ATM ATR AXIN1 AXIN2 BLM BRCA1 BRCA2 CDH1 CDK12 CDKN1B CHEK2 CTNNB1 DDB2 EGFR ERBB2 ERBB4 ERCC2 ERCC3 ERCC4 ERCC5 ERCC6 FANCA FANCC FANCD2 FANCF FANCG FANCI FANCM FGFR2 FGFR3 HNF1A HRAS INSRR JAK1 JAK2 KRAS MAP2K2 MET MLH1 MRE11 MSH3 MSH6 MTOR NBN NF1 NF2 NOTCH1 NOTCH2 PALB2 PGBD3 PIK3CA PRKDC PTEN RAD50 RAD51B RAD51D RB1 RECQL4 RET SMARCA4 SPOP SRC STK11 TENT5C TP53 TSC1 WRN WT1 XPA XRCC3
Column: jci-130-132031-s102.xlsx-shared_calls_primary-mCRPC-Gene_Name
Caption: Supplemental Data Set 3

Genes (135): ACAA1 AIMP2 AKT1 AKT2 ALK ANKRD49 APC AR ARID1A ARID2 ATM ATR ATRX AXIN1 AXIN2 BARD1 BIVM-ERCC5 BLM BRAF BRCA1 BRCA2 BUB1B CDH1 CDK12 CDK4 CDKN1B CDKN2A CHEK1 CHEK2 CTNNB1 DCTN5 DDB2 EGFR EPCAM ERBB2 ERBB3 ERBB4 ERCC2 ERCC3 ERCC4 ERCC5 ERCC6 EZH2 FANCA FANCB FANCC FANCD2 FANCD2OS FANCE FANCF FANCG FANCI FANCL FANCM FGFR2 FGFR3 FKBP3 FNDC8 HNF1A HRAS INSRR JAK1 JAK2 KLLN KRAS LRRC14 LRRC56 MAP2K1 MAP2K2 MAP2K4 MAP3K1 MAP4K3 MCM4 MDM2 MET MLH1 MLH3 MRE11 MSH2 MSH3 MSH6 MTOR MUTYH MYC MYD88 NBN NF1 NF2 NFKBIA NOTCH1 NOTCH2 NRAS NTRK1 PA2G4 PALB2 PDGFRA PGBD3 PIK3CA PIK3CG PIK3R1 PMS2 PRKDC PTEN RAD50 RAD51B RAD51C RAD51D RB1 RECQL4 RET RPL10A SH2D2A SMARCA4 SMARCB1 SPOP SRC STK11 TENT5C TEX14 TNFAIP3 TNFRSF14 TOE1 TP53 TSC1 TSC2 VCP VHL WRN WT1 XPA XPC XRCC3 ZAR1L ZNF276 ZRSR2
Column: jci-130-132031-s100.xlsx-Sheet1-Gene_Name
Caption: Supplemental Data Set 1

Paper: PMC7108902
